Paper: PMC8097826
Gene lists read by software from the paper's tables and supplementary files (Rummagene). Names were converted to human gene symbols, whatever the organism studied; row order is not kept.

Column: 12890_2021_Article_1513.nxml--Gene
Caption: previous sections. Many other potential immunotherapy targets have been identified as shown in Table **5**  Known checkpoints examined for expression and survival in MPM2B44-1BBCDT6B7-1B7-2B7-H2B7-H3B7-H4B7-H5B7-H6BTNCD277BTF3CD155BY55CD229Tp44CD30TNFRSF5MER6, IAPBLAST1SLAMF5TACTILECD152DNAM-1Galectin-9GITRHVEMHAVCR2AILIMCD223CD306LIR7, CD85HLIR4, CD85ELIR9, CD85FLIR1, CD85LIR2, CD85DLIR3, CD85ALIR5, CD85KLIR8, CD85CPVRL1PVRL2PVRL3NKp30NTB-ATNFRSF4TNFSF4CD279CD274B7DCCD112RPTPNS1SIRP gammaSIRP-beta 1CD150CD319VSIR, C10ORF54IGSF11CRIG
Genes (58): ANGPTL7, BTLA, BTN1A1, BTN3A1, BTN3A3, CD160, CD226, CD244, CD274, CD276, CD28, CD40, CD47, CD48, CD80, CD84, CD86, CD96, CTLA4, HAVCR2, HHLA2, ICOS, ICOSLG, IGSF11, LAG3, LAIR1, LAIR2, LGALS9, LILRA2, LILRA3, LILRA5, LILRB1, LILRB2, LILRB3, LILRB4, LILRB5, LY9, NCR3, NCR3LG1, PDCD1LG2, PVR, PVRIG, SIRPA, SIRPB1, SIRPB2, SIRPG, SLAMF1, SLAMF6, SLAMF7, TIGIT, TNFRSF14, TNFRSF18, TNFRSF4, TNFRSF8, TNFRSF9, VSIG4, VSIR, VTCN1

Column: 12890_2021_Article_1513.nxml--Alternative_names
Genes (41): ANGPTL7, BTF3, BTN1A1, CD160, CD226, CD274, CD276, CD28, CD40, CD48, CD80, CD84, CD86, CD96, CTLA4, HAVCR2, ICOS, ICOSLG, IGSF11, LAG3, LAIR2, LY9, NCR3, NCR3LG1, NECTIN1, NECTIN2, NECTIN3, PDCD1, PDCD1LG2, PVR, PVRIG, SIRPA, SLAMF1, SLAMF6, SLAMF7, TNFRSF14, TNFRSF18, TNFRSF4, TNFRSF8, TNFSF4, VTCN1
